Gene lists read by software from the paper's tables and supplementary files (Rummagene). Names were converted to human gene symbols, whatever the organism studied; row order is not kept.

Genes (74): PTPRB SPTBN1 DVL3 NF1 PJA2 KDM5A BCL2L1 TP53 WRN ARRB1 KRAS SREBF2 RB1 CCND1 ZNF407 NCOA6 NRAS CTNNB1 FBXW7 TLN1 E2F3 CUL3 CHD4 PIK3CG MDM2 MDM4 CDKN2A KMT2C TRIO SMARCA2 PIK3R1 NSD3 WDR33 BRAF IKBKB SPEN MYC WNK1 KEAP1 CDK4 KDM6A RIF1 IDH1 PPP2R1A RANBP2 SMARCA4 RUNX1 BAP1 MCL1 ARID1A NFE2L2 AFDN PIK3CA ARID2 ERBB2 EP300 CASP8 NCOR1 CREBBP PTEN SETD2 CDK6 ARHGEF1 PLCE1 CCNE1 NSD1 EGFR APC EPB41L3 ABL1 ATM PTPN11 POM121C AKT1
Column: oncotarget-08-36115-s004.docx-0-Unnamed_0
Caption: information can be referred to Supplementary Section 8 and Supplementary Tables 13, 14, 15, **16**

Genes (6): EGFR RUNX1 PTPRB MDM2 UBA1 LFNG
Column: oncotarget-08-36115-s003.docx-0-Linkers_Weight-2_genes
Caption: multiple cancer types. More detailed information can be referred to Supplementary Section 8 and **Supplementary Tables 13**

Paper: PMC5482642
